Paper: PMC10047037
Source: Rummagene, which extracts columns of genes from supplementary tables. Genes are given as human symbols even where the study used another organism, and not in the table's order.

Column: cells-12-00878.nxml--Gene_Name
Caption: the 54 proteins positively associated with AS, the top 20 proteins are listed in **Table 3**  Top 20 of proteins with positive association to aortic stenosisCMASSTEAP4VPS13CMYLK3ACSL3ARPC5LUC7L2SPTA1TPI1GSTM4HLA-CANO6CA2CELF1MRPL2EPRS1YAP1LPIN1CHDHHNRNPA3
Genes (20): VPS13C CA2 LUC7L2 STEAP4 HNRNPA3 CMAS CELF1 MYLK3 GSTM4 CHDH SPTA1 TPI1 LPIN1 EPRS1 ANO6 HLA-C YAP1 ACSL3 ARPC5 MRPL2
